Paper: PMC6997041
Source: Rummagene, which extracts columns of genes from supplementary tables. Genes are given as human symbols even where the study used another organism, and not in the table's order.

Column: v1.xml-Table_2-Unnamed_0
Genes (18): AGTRAP, AHCTF1, AK4, CHIC2, CLK4, FBXO38, HSPBAP1, ILKAP, ING3, KAT8, MTMR9, OGFRL1, OGT, PRR16, RYR2, TOPORS, TSG101, VAMP3
